Paper: PMC12107246
Source: Rummagene, which extracts columns of genes from supplementary tables. Genes are given as human symbols even where the study used another organism, and not in the table's order.

Column: bbaf228.nxml-Table_2-Antigen_b; supplementary_tables3_bbaf228.xlsx-Tabel_S3-Unnamed_5
Genes (6): CD276, TACSTD2, CD22, EGFR, DLL3, ERBB2
